Paper: PMC5352377
Source: Rummagene, which extracts columns of genes from supplementary tables. Genes are given as human symbols even where the study used another organism, and not in the table's order.

Column: oncotarget-08-7999-s003.xls-Sheet1-Unnamed_3
Genes (384): AAMP, AARS1, AARS2, ABCA3, ABCD1, ACAA1, ACADVL, ACBD6, ACTN2, ACY1, ADAM10, AGPS, AIMP1, ALDH2, ALDH3B1, ALDH4A1, ALDH9A1, ALG5, ANKMY2, ANLN, ANP32E, APOL2, ARF4, ARFGAP3, ARHGAP17, ARHGAP5, ARHGEF11, ARHGEF12, ARIH1, ARPC1B, ASCC3, ASS1, ATE1, ATG5, ATP5MK, ATXN2, BAG4, BAIAP2, BCAT1, BCAT2, BCLAF1, BPHL, BRD4, BYSL, C8orf82, CA2, CAMSAP2, CAPN7, CARHSP1, CARNMT1, CBX3, CCDC8, CCNB1, CCNT1, CCT6A, CD59, CD63, CDC16, CDC37, CDH6, CDK2, CDK5RAP1, CDKAL1, CERS2, CHEK1, CHERP, CHMP6, CIAO1, CKM, CKS2, CLTB, CNN3, CNOT2, COA7, COG1, COG5, COL1A1, COL3A1, COQ6, COX18, COX4I1, COX5A, COX5B, COX6B1, COX7A2, COXFA4, CPSF3, CRLF3, CSRP2, CSTF1, CTH, CUL4B, CXADR, CYB5B, DARS2, DBN1, DBR1, DCAF1, DCAF13, DCTD, DCTN2, DCTN6, DCUN1D5, DEK, DHCR7, DNAAF5, DNAJA3, DNAJC2, DNPEP, DNPH1, ECI1, EDC3, EDEM3, EDF1, ELMO2, EMC10, EMD, EMILIN1, ENDOD1, ENSA, ENY2, ESD, ESS2, FAF1, FBXL12, FIP1L1, FKBP1A, FKBP8, FLAD1, FNBP1L, FOXK1, FUBP1, GAMT, GCSH, GIT1, GJA1, GLS, GNAI2, GNL3L, GOLGA4, GOLM1, GPATCH4, GPATCH8, GPC4, GPHN, GPX4, GSTM3, GSTP1, H1-2, H2AZ1, H4C8, HAUS6, HELLS, HEXIM1, HK2, HMGB3, HMGCL, HMGCR, HMGCS1, HNRNPC, HNRNPDL, HP1BP3, HPF1, HSBP1, ICE2, IDI1, IFI35, IFITM2, IMP3, INTS4, ISOC1, ISOC2, ITCH, IVNS1ABP, KAT2A, KDM3B, KPNA2, L2HGDH, LAMB1, LAMC1, LARP4, LDB1, LIMS1, LIN7A, LMNB2, LRWD1, LSS, MACROD1, MAN1A2, MAN2A1, MAP2K3, MARCKS, MBNL2, MED12, MED14, MED22, METTL13, MFAP1, MIF, MIX23, MOB1B, MRPL48, MRPS15, MRPS18B, MRPS7, MRPS9, MT2A, MTCH1, MTIF2, MTR, MYH1, MYH14, MYH6, MYL11, MYO6, NAE1, NAMPT, NAP1L1, NAPG, NCAPD3, NCAPG2, NCS1, NDUFA6, NDUFAF7, NDUFB4, NDUFS2, NDUFV1, NDUFV3, NFKB2, NHERF1, NIPSNAP3A, NMD3, NOL9, NOP56, NPC2, NSMCE2, NSRP1, NUBP2, NUCB1, NUCKS1, NUP133, NUP214, NUP62, NUP88, OGFOD1, OGFR, OPTN, PAFAH1B2, PCOLCE, PCYOX1, PDCD4, PDCL3, PDLIM7, PDRG1, PFKL, PGP, PKM, PLCH1, PLOD2, PNN, POLA2, POLDIP3, POLE4, POLR2M, PPIF, PPP2R1B, PPWD1, PREPL, PRIM1, PRPF38A, PRPF38B, PRPF4, PSME1, PSPH, PTGR2, PTMA, PTRH1, PTRHD1, PYGL, QNG1, RAB21, RAMAC, RBM28, RBMX, RFX5, RNF139, RNF40, RPAP1, RPL19, RPL27, RPL3, RPRD2, RPS18, RPS5, RPS7, RPS9, RRP1, RRP1B, RUSF1, S100A10, S100A4, SAMD11, SART1, SCAF11, SCFD2, SCLY, SDE2, SDF4, SELENBP1, SERF2, SF3B5, SFXN3, SKP1, SLC12A2, SLC27A4, SLC38A10, SLC39A14, SLX9, SMAP2, SMARCA5, SMPD4, SMS, SNRNP40, SNRPD1, SNU13, SPCS1, SPCS3, SRRM1, SSU72, STARD3NL, STOM, SUMO4, TCAF1, TFG, TFIP11, THBS3, THOC5, THRAP3, TIPRL, TJAP1, TM9SF2, TMEM119, TMEM167A, TMEM65, TMPO, TNNC2, TNPO3, TNRC6B, TNS3, TOLLIP, TPD52L2, TPRKB, TRA2B, TRIP10, TRIP12, TRNAU1AP, TTC19, TUBB2B, TYSND1, UBA3, UBE2A, UBE2C, UBE2D3, UBE2H, UBE2S, UBE2T, UBQLN2, UBR1, UCK2, UQCRC2, UQCRFS1, USP15, USP19, UTP14A, VASP, VPS39, WAPL, WIPF2, YIPF5, YTHDF3, ZC3H4, ZC3H7A, ZFR, ZNF385A
